Source: Rummagene, which extracts columns of genes from supplementary tables. Genes are given as human symbols even where the study used another organism, and not in the table's order.

Genes (88): AAK1 ABL1 AKT3 AURKA AURKB BMP2K BMX BRAF BRD4 BRPF1 CAMK1D CAMK2B CAMK2D CAMK4 CAMKK2 CASK CDK16 CDK2 CDKL1 CHEK2 CLK1 CLK3 CSNK1D CSNK1E CSNK2A2 DAPK1 DAPK3 DCLK1 DYRK1A DYRK2 EPHA2 EPHA4 EPHA5 EPHA7 EPHB1 EPHB3 FES FGFR1 FGFR2 GAK GRK5 GSK3B HASPIN HIPK2 MAP2K1 MAP2K4 MAP2K6 MAP2K7 MAP3K5 MAPK1 MAPK10 MAPK13 MAPK14 MAPK15 MAPK8 MAPK9 MAPKAPK2 MARK3 MARK4 MELK NEK2 OSR1 PAK1 PAK4 PIM1 PIM3 PKMYT1 PLK4 RPS6KA1 RPS6KA5 SLK SRC SRPK1 SRPK3 STK10 STK17A STK17B STK26 STK3 STK39 STK4 TAF1 TLK1 TRIM24 TTK ULK1 ULK3 VRK1
Column: ARDP-359-e70184-s002.docx-0-Kinase

Paper: PMC12790329
